Paper: PMC5303709
Source: Rummagene, which extracts columns of genes from supplementary tables. Genes are given as human symbols even where the study used another organism, and not in the table's order.

Column: fimmu-08-00137.nxml--Target
Caption: to the manufacturer’s instructions. The qRT-PCR was performed to examine the expression of TNF-α, IL-**1**  The primers used for qRT-PCRGAR15TNF-αIL-12p40iNOSMMP-2MMP-9IL-6IL-10TGF-βVEGFGAPDH
Genes (6): GAPDH, IL10, IL6, MMP2, MMP9, VEGFA
